Paper: PMC12270481
Gene lists read by software from the paper's tables and supplementary files (Rummagene). Names were converted to human gene symbols, whatever the organism studied; row order is not kept.

Column: elife-102701-supp1.xlsx-Table_A-gene; elife-102701-supp1.xlsx-Table_B-gene
Genes (339): UBQLN2, ZNF275, PFKFB1, PTCHD1, AIFM1, KDM6A, SLC10A3, IL13RA1, ATP11C, HEPH, CASK, POF1B, ARX, MAGEH1, RPS6KA3, GRIA3, STK26, CSTF2, ITM2A, POLA1, HPRT1, EMD, GPR174, ELK1, RBM10, COL4A6, PGRMC1, CTPS2, ATG4A, GNL3L, EFNB1, ASB11, ARMCX3, PRPS2, HUWE1, APEX2, KLHL13, SLC25A43, ZMYM3, RPS6KA6, BCOR, PIR, ARSL, MAOB, OFD1, ZMAT1, COL4A5, ZNF449, PNPLA4, ACSL4, F8, MTM1, INTS6L, RENBP, MOSPD2, CCNQ, ZNF185, L1CAM, DKC1, BCLAF3, FUNDC2, PJA1, EIF1AX, DIAPH2, ENOX2, TBL1X, GABRE, VSIG4, TAFAZZIN, APLN, PPP1R3F, TCEAL4, RLIM, SLC25A5, SASH3, BCAP31, ITIH6, CD99L2, TMEM185A, TRO, XIAP, WDR44, MCTS1, LAS1L, PLP2, NALF2, GPR173, SPIN3, SLC35A2, PIGA, CAPN6, SHROOM2, RP2, SLC38A5, RTL8A, CXorf38, PLXNB3, CDK16, LAGE3, KLHL34, MAMLD1, SLC9A7, CLCN4, APOO, MAGEE1, DOCK11, ACOT9, DDX3X, PRICKLE3, ARMCX4, DMD, GDI1, HTATSF1, ARMCX2, STARD8, MAGED2, RRAGB, ARSF, PRDX4, TNMD, MED12, GEMIN8, CHM, PSMD10, NSDHL, MSN, NHSL2, SAT1, PLXNA3, IGBP1, SLITRK4, ZNF81, TMEM187, RAI2, MORC4, BTK, NUP62CL, RNF128, IDH3G, MXRA5, FTSJ1, WWC3, PRKX, EDA2R, PHKA2, ZXDA, ATP1B4, MAOA, FLNA, SPIN2A, ARMCX1, KRABD4, TCEAL1, RBMX, TFE3, RBBP7, PLS3, NKRF, SHROOM4, C1GALT1C1, DIPK2B, DRP2, ARHGEF6, CLCN5, SLC6A8, MED14, FGF13, KDM5C, TRMT2B, AP1S2, VMA21, ZC4H2, TAB3, CTAG2, AMER1, PGK1, ATP6AP2, PUDP, RNF113A, SMARCA1, UPF3B, FOXO4, GRIPAP1, MSL3, GAB3, MECP2, ARSD, NDUFA1, TMEM47, MID2, FAAH2, TCEAL2, PIM2, THOC2, CNKSR2, MORF4L2, TBX22, PDHA1, TAF1, SYTL4, ZNF280C, IQSEC2, COX7B, TSPAN6, LONRF3, LAMP2, RBM3, ARHGAP4, CCDC22, NAP1L3, SMS, ATP6AP1, FAM3A, FGD1, KLHL4, FAM199X, ARMCX6, SH3KBP1, RTL8B, GPC3, VCF2, AMOT, OGT, SNX12, BGN, SRPX2, TAF9B, RIBC1, ARHGAP6, TSPYL2, HS6ST2, GSPT2, SH3BGRL, NR0B1, RAB9A, OPHN1, ALG13, TCEAL9, AMMECR1, ARAF, BCORL1, GPC4, KLHL15, PHF8, ZRSR2, NKAP, PQBP1, RPL39, EOLA1, FAM50A, IRAK1, MBTPS2, HNRNPH2, MAGED1, MID1, RBM41, XPNPEP2, ELF4, ATRX, SEPTIN6, ABCB7, EGFL6, OCRL, PIN4, ARHGAP36, SRPK3, CCDC120, KLF8, FRMPD3, RGN, CA5B, ZXDB, GLUD2, PAK3, ZNF41, CHST7, FUNDC1, GDPD2, MMGT1, FMR1, OTUD5, HCCS, SMPX, ZNF75D, SLC9A6, RAP2C, ARHGEF9, ABCD1, EOLA2, TSR2, TSC22D3, UBE2A, MAGT1, CHRDL1, ZFX, PORCN, SMC1A, HMGN5, BEX2, SLC16A2, PABIR2, TCEAL3, SCML1, NDUFB11, ZCCHC12, TMEM164, CYSLTR1, PRPS1, WAS, SSR4, PCSK1N, TMSB4X, HMGB3, HDAC6, UPRT, TXLNG, RPL10, PDZD4, MID1IP1, VEGFD, AR, SYAP1, MPP1, NONO, TIMM8A, HCFC1, STAG2, MTMR1, GPKOW, PHKA1, UBL4A, G6PD, TBC1D25, MAGIX, GCNA, WDR13, IGSF1, RBMX2, SLITRK2

Column: elife-102701-supp1.xlsx-Table_C-gene
Genes (108): UBQLN2, KLHL4, FAAH2, NUP62CL, ZNF275, DOCK11, TNMD, APOO, FLNA, TMEM47, RLIM, GPC4, TSPAN6, SLC25A5, PDZD4, BGN, IQSEC2, CYSLTR1, MAGEE1, TSR2, CHM, MBTPS2, ARSL, NONO, SMARCA1, BCOR, HCFC1, SRPK3, POLA1, ARHGAP4, RGN, LONRF3, MPP1, DKC1, GPR173, RNF113A, ZNF449, RTL8B, FMR1, CCDC22, XPNPEP2, PRPS2, ATP6AP1, INTS6L, RBMX, ARMCX4, ARMCX1, IRAK1, ARAF, C1GALT1C1, F8, TCEAL4, PRKX, PRICKLE3, DMD, RENBP, XIAP, NSDHL, CXorf38, COL4A6, NHSL2, PQBP1, OPHN1, SHROOM4, HUWE1, NAP1L3, TMEM187, PTCHD1, MED12, ACOT9, MORC4, TFE3, GRIPAP1, GDI1, MXRA5, MTMR1, STARD8, MAOA, PABIR2, HTATSF1, PJA1, PHF8, TCEAL3, FTSJ1, TRMT2B, STK26, PLXNB3, WWC3, TBC1D25, LAMP2, EDA2R, GABRE, CHRDL1, MED14, UBL4A, SMC1A, IGSF1, TCEAL2, RTL8A, GRIA3, ZRSR2, ARSD, PIR, ATP6AP2, RBM3, PHKA2, EGFL6, SLC25A43

Column: elife-102701-supp1.xlsx-Table_D-gene
Genes (347): DHRSX, VMA21, APEX2, MCTS1, CHM, CSTF2, ASMTL, UBL4A, KCND1, CXorf65, KLHL15, NAP1L3, PTCHD1, TCEAL7, CDKL5, NDUFB11, MAGED1, CLIC2, PABPC5, RTL8A, SASH3, MBTPS2, CHRDL1, IDH3G, BCOR, CD99L2, CLCN5, PUDP, MID1, DLG3, RGN, PJA1, AMOT, ZBED1, THOC2, BEX4, PRPS2, FAM199X, CYSLTR1, UTP14A, MSL3, TCEANC, TAF1, PLP1, PDZD4, PLCXD1, ZDHHC9, TMEM187, G6PD, STAG2, HCCS, SPIN4, SMIM10L2B, ARMCX3, CD99, TRAPPC2, ZNF275, PRKX, PPP2R3B, RAB39B, ARMCX2, CETN2, OGT, AP1S2, PGK1, DKC1, WDR13, OCRL, RBMX, SMS, ZNF41, NUDT11, SMC1A, ALAS2, MAMLD1, GPR143, EGFL6, DYNLT3, MAGED2, GPM6B, DNASE1L1, BEX2, VSIG4, STK26, MORC4, PABIR2, ATP6AP2, NLGN4X, TAFAZZIN, ABCD1, CHST7, KLHL4, ARHGAP4, LONRF3, RBM41, ARSD, ASB11, PRICKLE3, RIBC1, LDOC1, HAUS7, AGTR2, RPL10, RPL36A, PIGA, NR0B1, MAP7D2, TRMT2B, NUP62CL, ARMCX1, PIR, PQBP1, PDK3, TNMD, PNPLA4, UBQLN2, KANTR, EOLA1, LAMP2, CXorf38, RPGR, BRWD3, MED12, SLC25A43, SRPK3, ACOT9, SLITRK2, ZFP92, RNF113A, SEPTIN6, NSDHL, MAGEC3, ACE2, HCFC1, STEEP1, XG, ZNF81, IL3RA, TLR8, FUNDC2, HTATSF1, RPS4X, ZFX, TSPYL2, SYP, PHEX, L1CAM, GRIPAP1, TSPAN6, ZC4H2, TAB3, CCDC22, DIPK2B, MAOA, GAB3, HDAC6, SYAP1, MAGIX, MED14, GPR173, MMGT1, DMD, PRRG3, OTC, MXRA5, CYBB, ZNF449, CFP, CLDN2, MOSPD2, FHL1, SLC35A2, MID1IP1, TMSB4X, TSC22D3, MAP3K15, PNMA3, NONO, HNRNPH2, APOO, PCYT1B, TSPAN7, HDAC8, UBA1, PHF6, FAM120C, CASK, WDR45, SUV39H1, NAA10, FMR1, BCLAF3, ZMYM3, TIMP1, SPRY3, TMEM185A, ATP6AP1, XIAP, IDS, VBP1, RENBP, COX7B, MTMR1, USP9X, APOOL, ZNF185, C1GALT1C1, SLC25A14, LHFPL1, PABPC1L2A, NHSL2, ATP7A, ZNF75D, KLF8, XK, IQSEC2, ARSL, RAB9B, PHKA2, TBC1D25, GSPT2, BGN, HDX, RTL8B, BCORL1, AVPR2, NKAP, ZMAT1, ATRX, ZCCHC18, GABRE, CLCN4, ARHGAP36, RAB40A, NUDT10, ELK1, ARAF, RTL5, COL4A6, SLC9A7, USP11, POF1B, GLA, SMIM10, PCDH19, ZXDB, SLC25A5, MAGEE1, FAAH2, CSF2RA, RBBP7, EFHC2, P2RY8, ANOS1, STARD8, ZNF630, SPIN2B, F9, ZBTB33, BTK, OFD1, HS6ST2, FLNA, LAS1L, CSAG1, RPS6KA3, DOCK11, IRAK1, PNMA6E, GYG2, MPP1, ATP2B3, RLIM, JADE3, SNX12, WWC3, SLC6A14, TCEAL4, TSR2, GTPBP6, ARSF, TENM1, LRCH2, SPIN3, AKAP17A, NXF3, SRPX, STS, YIPF6, TFE3, MECP2, IGSF1, ARMCX4, GPC4, TCEAL6, GLRA2, HTR2C, POLA1, HUWE1, XPNPEP2, ARHGAP6, TXLNG, TCEAL2, NAP1L2, GDI1, EMD, SYTL5, SLITRK4, TMEM164, ASB9, SLC10A3, SLC25A6, SOWAHD, RBM3, F8, HMGB3, SMIM10L2A, FRMPD3, NLGN3, SHROOM4, PLXNA3, OPHN1, GEMIN8, KRABD4, TIMM17B, PLXNB3, EIF2S3, GRIA3, TBL1X, ZRSR2, REPS2, MAP7D3, SSR4, DACH2, INTS6L, NALF2, FAM3A, PCSK1N, DDX3X, TMEM47, ELF4, CA5B, P2RY10, GRPR, SMARCA1, PHF8, SERPINA7

Column: elife-102701-supp1.xlsx-Table_E-gene
Genes (30): TCEAL4, CHRDL1, TCEANC, PUDP, BGN, USP9X, GRIPAP1, ZDHHC9, KANTR, ZNF275, FAM120C, EIF2S3, SLC25A5, ZRSR2, L1CAM, IDS, SYAP1, STS, ZFX, FAM3A, IRAK1, OFD1, RPS4X, MED14, PIR, TXLNG, DDX3X, ARHGAP4, PJA1, SASH3
